Paper: PMC13749440
Gene lists read by software from the paper's tables and supplementary files (Rummagene). Names were converted to human gene symbols, whatever the organism studied; row order is not kept.

Column: RA-OLF-D6RA09698K-s001.pdf-5-C_1; RA-016-D6RA09698K-s001.pdf-5-C_1
Genes (5): C2, C6, C4B, C3, C7
